Paper: PMC12783313
Gene lists read by software from the paper's tables and supplementary files (Rummagene). Names were converted to human gene symbols, whatever the organism studied; row order is not kept.

Column: 13402_2025_1154_MOESM3_ESM.xlsx-DEG_Transcription_function_IPA-Symbol
Genes (561): ABCA2 ABL1 ACVR1B ACVR2A AGO2 AHR AKAP13 AKNA ANKRD49 ARHGEF11 ARHGEF2 ARID1A ARID1B ARID4A ARID4B ARID5A ARID5B ARNT2 ASH1L ASXL2 ATF7 ATF7IP ATOH8 ATXN7L3 AXIN1 BACH1 BAHD1 BAMBI BCL11A BCL11B BCL2 BCL3 BCL6 BCOR BEND3 BHLHE41 BIRC2 BLM BMP2 BMP4 BMPR1A BMPR1B BPTF BRAF BRCA2 BRD2 BRD3 BRD8 BRF1 BRF2 BRIP1 BST2 BTAF1 BTG1 BTG2 BTRC CBFA2T2 CBX2 CBX4 CBX8 CCNT1 CCNT2 CCR1 CD74 CDK5R1 CDK7 CDKN1B CEBPA CEBPB CEBPD CEBPG CEBPZ CGGBP1 CHD1 CHD3 CHD8 CITED2 CKAP2 CNOT2 CPAP CREB1 CREB3L3 CREBBP CREBZF CRK CRTC3 CRY2 CSRNP2 CSRNP3 CTCF CTDSP1 CXXC5 DAB2 DAB2IP DACT1 DAXX DCAF1 DDIT3 DDX17 DDX20 DET1 DKK1 DLX1 DLX5 DNMT3B DOT1L DR1 DRD1 E2F2 E2F3 E2F6 E2F7 E2F8 E4F1 EBF3 ECM1 EID2 EIF2AK3 ELF1 ELF2 ELF4 ELK4 ELL ELL2 EN1 EOMES EP300 EPC1 ERCC6 ERF ETS2 ETV5 FADD FBXW11 FBXW7 FGF2 FGFR4 FLCN FN1 FNIP1 FNIP2 FOSL2 FOXA1 FOXA2 FOXC1 FOXC2 FOXD3 FOXF1 FOXF2 FOXJ2 FOXK2 FOXN3 FOXO1 FOXO3 FOXP1 FZD1 FZD2 FZD4 FZD5 FZD7 GABPB1 GATA2 GATA3 GATA6 GCLC GDF6 GDNF GLI2 GLI3 GMEB2 GNA13 GPER1 GPR39 GPS2 GRHL3 GSK3B GTF2A1 GTF2B GTF2E1 GTF3C4 GZF1 HAS3 HCFC2 HCLS1 HDAC4 HDAC7 HDAC8 HDAC9 HECW2 HELB HES1 HEXIM1 HEXIM2 HEY1 HEY2 HHEX HIC1 HINFP HLF HMGA2 HNF4G HOXA5 HOXC11 HOXC6 HOXD13 HSF2 HSPA8 ID1 ID2 IER5 IKZF5 IL11 IL33 ING2 ING5 INHBA INHBB INO80 IRF1 IRF2 IRF2BP1 IRF2BPL ITGB8 JMJD1C JUND KAT5 KAT6A KAT6B KAT7 KDM3A KDM4A KDM5A KDM6B KDM8 KLF11 KLF12 KLF13 KLF2 KLF4 KLF5 KLF6 KLF7 KLF9 KMT2A KMT2D KMT2E KRAS LDB1 LEO1 LIMD1 LMX1B LPAR1 LRCH4 LRP1 LRP6 MAFA MAFB MALT1 MAML1 MAML2 MAP2K4 MAP2K6 MAP2K7 MAP3K1 MAP3K14 MAP3K2 MAPK14 MAPK7 MAVS MC4R MDM2 MECOM MED1 MED13 MED17 MED21 MED6 MED7 MEIS2 MID1IP1 MIF MLLT10 MNT MRTFA MRTFB MSC MSX2 MTERF1 MTERF3 MTF1 MXD1 MYB MYOCD MYSM1 NACC2 NCF1 NCK1 NCOA2 NCOA3 NCOA6 NFATC3 NFATC4 NFE2 NFE2L2 NFIB NFIL3 NFX1 NFYA NFYB NIPBL NKRF NKX2-5 NKX3-1 NKX3-2 NOD1 NPAT NR1D2 NR2C2 NR2F1 NR2F2 NR3C1 NR3C2 NR4A1 NR4A3 NR5A2 NRF1 NRIP1 NSD1 NUFIP1 NUMBL NUP62 OCLN ONECUT2 OTUD7B OTX1 PATZ1 PAX2 PAX6 PAX9 PCGF1 PDGFA PDGFB PEX14 PHF12 PHF8 PHIP PIAS1 PIAS4 PIK3R1 PITX2 PKNOX1 PLAG1 PLK1 PLK2 PLK3 POLR1C POLR1G POLR2D POLR3C POU2F1 PPARGC1A PPARGC1B PPM1D PPP1R12A PPP1R8 PPP3R1 PRDM1 PRDM2 PRICKLE1 PRMT6 PSRC1 PTCH1 PTGER4 PTRH2 PURA PYGO1 PYGO2 RAI1 RARA RARB RBAK RBBP6 RBM14 RBM25 RBM5 RBPJ RCOR1 REL RELA REST RHOB RIPK1 RLF RNF111 RNF216 RNF4 RPL11 RRP8 RSF1 RUNX1 RUNX1T1 RUNX2 SALL1 SAP130 SATB1 SBNO2 SERTAD3 SETX SFMBT1 SIAH1 SIN3A SIRT1 SIRT4 SIX1 SKI SLA SLC20A1 SMAD1 SMAD3 SMAD4 SMCR8 SMURF2 SNAPC2 SNF8 SOX18 SOX4 SOX7 SOX9 SP1 SP3 SP4 SPEN SPTY2D1 SRC SRCAP SRF SS18 STOX1 SUFU SUV39H1 SUV39H2 TAF1 TAF1A TAF1L TAF4 TAF5 TAF5L TAF6L TAF7 TBK1 TBL1XR1 TBP TBPL1 TBX2 TBX3 TCF4 TCF7L1 TCF7L2 TEAD1 TEAD4 TEF TERF2 TET2 TET3 TFAM TFAP2A TFAP4 TFB2M TFEB TGFBR1 TGFBR3 TGIF1 TGIF2 THAP1 THAP11 THAP7 THRB TLE1 TLR4 TMF1 TNF TNFRSF1A TP53INP1 TP73 TRAF2 TRAF3IP2 TRAF6 TRAPPC2 TRIM13 TRIM16 TRIM24 TRIM27 TRIM38 TRPS1 TSC22D1 TSHZ3 TWIST1 TWNK UBN1 UBP1 UBR5 UBTF USP13 USP2 USP47 UTP15 VDR VEGFA VEZF1 WAC WDR43 WDR75 WNT5A WT1 XBP1 YEATS2 ZBTB1 ZBTB14 ZBTB33 ZBTB38 ZBTB49 ZBTB7A ZFP36 ZFP57 ZFP90 ZHX2 ZHX3 ZKSCAN3 ZMIZ1 ZNF12 ZNF136 ZNF146 ZNF148 ZNF174 ZNF189 ZNF202 ZNF217 ZNF224 ZNF24 ZNF254 ZNF256 ZNF263 ZNF268 ZNF281 ZNF282 ZNF304 ZNF354A ZNF367 ZNF398 ZNF425 ZNF503 ZNF639 ZNF653 ZNF658 ZNF675 ZNF703 ZNF91 ZNF93 ZSCAN21 ZXDA ZXDC

Column: 13402_2025_1154_MOESM3_ESM.xlsx-DEG_Transcription_function_IPA-Gene_Symbol_-_mouse_Entrez_Gene_Gene_symbol_--_human_Hugo_HGNC_Entrez_Gene_KEGG
Genes (563): ABCA2 ABL1 ACVR1B ACVR2A AGO2 AHR AKAP13 AKNA ANKRD49 ARHGEF11 ARHGEF2 ARID1A ARID1B ARID4A ARID4B ARID5A ARID5B ARNT2 ASH1L ASXL2 ATF7 ATF7IP ATOH8 ATXN7L3 AXIN1 BACH1 BAHD1 BAMBI BCL11A BCL11B BCL2 BCL3 BCL6 BCOR BEND3 BHLHE41 BIRC2 BLM BMP2 BMP4 BMPR1A BMPR1B BPTF BRAF BRCA2 BRD2 BRD3 BRD8 BRF1 BRF2 BRIP1 BST2 BTAF1 BTG1 BTG2 BTRC CBFA2T2 CBX2 CBX4 CBX8 CCNT1 CCNT2 CCR1 CD74 CDK5R1 CDK7 CDKN1B CEBPA CEBPB CEBPD CEBPG CEBPZ CGGBP1 CHD1 CHD3 CHD8 CITED2 CKAP2 CNOT2 CPAP CREB1 CREB3L3 CREBBP CREBZF CRK CRTC3 CRY2 CSRNP2 CSRNP3 CTCF CTDSP1 CXXC5 DAB2 DAB2IP DACT1 DAXX DCAF1 DDIT3 DDX17 DDX20 DET1 DKK1 DLX1 DLX5 DNMT3B DOT1L DR1 DRD1 E2F2 E2F3 E2F6 E2F7 E2F8 E4F1 EBF3 ECM1 EID2 EIF2AK3 ELF1 ELF2 ELF4 ELK4 ELL ELL2 EN1 EOMES EP300 EPC1 ERCC6 ERF ETS2 ETV5 FADD FBXW11 FBXW7 FGF2 FGFR4 FLCN FN1 FNIP1 FNIP2 FOSL2 FOXA1 FOXA2 FOXC1 FOXC2 FOXD3 FOXF1 FOXF2 FOXJ2 FOXK2 FOXN3 FOXO1 FOXO3 FOXP1 FZD1 FZD2 FZD4 FZD5 FZD7 GABPB1 GATA2 GATA3 GATA6 GCLC GDF6 GDNF GLI2 GLI3 GMEB2 GNA13 GPER1 GPR39 GPS2 GRHL3 GSK3B GTF2A1 GTF2B GTF2E1 GTF3C4 GZF1 HAS3 HCFC2 HCLS1 HDAC4 HDAC7 HDAC8 HDAC9 HECW2 HELB HES1 HEXIM1 HEXIM2 HEY1 HEY2 HHEX HIC1 HINFP HLF HMGA2 HNF4G HOXA5 HOXC11 HOXC6 HOXD13 HSF2 HSPA1B HSPA8 ID1 ID2 IER5 IKZF5 IL11 IL33 ING2 ING5 INHBA INHBB INO80 IRF1 IRF2 IRF2BP1 IRF2BPL ITGB8 JMJD1C JUND KAT5 KAT6A KAT6B KAT7 KDM3A KDM4A KDM5A KDM6B KDM8 KLF11 KLF12 KLF13 KLF2 KLF4 KLF5 KLF6 KLF7 KLF9 KMT2A KMT2D KMT2E KRAS LDB1 LEO1 LIMD1 LMX1B LPAR1 LRCH4 LRP1 LRP6 MAFA MAFB MALT1 MAML1 MAML2 MAP2K4 MAP2K6 MAP2K7 MAP3K1 MAP3K14 MAP3K2 MAPK14 MAPK7 MAVS MC4R MDM2 MECOM MED1 MED13 MED17 MED21 MED6 MED7 MEIS2 MID1IP1 MIF MLLT10 MNT MRTFA MRTFB MSC MSX2 MTERF1 MTERF3 MTF1 MXD1 MYB MYOCD MYSM1 NACC2 NCF1 NCK1 NCOA2 NCOA3 NCOA6 NFATC3 NFATC4 NFE2 NFE2L2 NFIB NFIL3 NFX1 NFYA NFYB NIPBL NKRF NKX2-5 NKX3-1 NKX3-2 NOD1 NPAT NR1D2 NR2C2 NR2F1 NR2F2 NR3C1 NR3C2 NR4A1 NR4A3 NR5A2 NRF1 NRIP1 NSD1 NUFIP1 NUMBL NUP62 OCLN ONECUT2 OTUD7B OTX1 PATZ1 PAX2 PAX6 PAX9 PCGF1 PDGFA PDGFB PEX14 PHF12 PHF8 PHIP PIAS1 PIAS4 PIK3R1 PITX2 PKNOX1 PLAG1 PLK1 PLK2 PLK3 POLR1C POLR1G POLR2D POLR3C POU2F1 PPARGC1A PPARGC1B PPM1D PPP1R12A PPP1R8 PPP3R1 PRDM1 PRDM2 PRICKLE1 PRMT6 PSRC1 PTCH1 PTGER4 PTRH2 PURA PYGO1 PYGO2 RAI1 RARA RARB RBAK RBBP6 RBM14 RBM25 RBM5 RBPJ RCOR1 REL RELA REST RHOB RIPK1 RLF RNF111 RNF216 RNF4 RPL11 RRP8 RSF1 RUNX1 RUNX1T1 RUNX2 SALL1 SAP130 SATB1 SBNO2 SERTAD3 SETX SFMBT1 SIAH1 SIN3A SIRT1 SIRT4 SIX1 SKI SLA SLC20A1 SMAD1 SMAD3 SMAD4 SMCR8 SMURF2 SNAPC2 SNF8 SOX18 SOX4 SOX7 SOX9 SP1 SP3 SP4 SPEN SPTY2D1 SRC SRCAP SRF SS18 STOX1 SUFU SUV39H1 SUV39H2 TAF1 TAF1A TAF1L TAF4 TAF5 TAF5L TAF6L TAF7 TBK1 TBL1XR1 TBP TBPL1 TBX2 TBX3 TCF4 TCF7L1 TCF7L2 TEAD1 TEAD4 TEF TERF2 TET2 TET3 TFAM TFAP2A TFAP4 TFB2M TFEB TGFBR1 TGFBR3 TGIF1 TGIF2 THAP1 THAP11 THAP7 THRB TLE1 TLR4 TMF1 TNF TNFRSF1A TP53INP1 TP73 TRAF2 TRAF3IP2 TRAF6 TRAPPC2 TRIM13 TRIM16 TRIM24 TRIM27 TRIM38 TRPS1 TSC22D1 TSHZ3 TWIST1 TWNK UBN1 UBP1 UBR5 UBTF USP13 USP2 USP47 UTP15 VDR VEGFA VEZF1 WAC WDR43 WDR75 WNT5A WT1 XBP1 YEATS2 ZBTB1 ZBTB14 ZBTB33 ZBTB38 ZBTB49 ZBTB7A ZFP36 ZFP57 ZFP90 ZHX2 ZHX3 ZKSCAN3 ZMIZ1 ZNF12 ZNF136 ZNF146 ZNF148 ZNF174 ZNF189 ZNF202 ZNF217 ZNF224 ZNF24 ZNF254 ZNF256 ZNF263 ZNF268 ZNF281 ZNF282 ZNF304 ZNF354A ZNF367 ZNF398 ZNF425 ZNF503 ZNF587 ZNF639 ZNF653 ZNF658 ZNF675 ZNF703 ZNF91 ZNF93 ZSCAN21 ZXDA ZXDC
